Paper: PMC10912258
Gene lists read by software from the paper's tables and supplementary files (Rummagene). Names were converted to human gene symbols, whatever the organism studied; row order is not kept.

Column: mmc3.xls-Sheet1-Supplementary_Table3_Correlation_coefficient_between_mean_aphid_count_and_biochemical_parameters
Genes (6): APEX1, CAT, F3, SFXN1, SOD1, THBS1
